Gene lists read by software from the paper's tables and supplementary files (Rummagene). Names were converted to human gene symbols, whatever the organism studied; row order is not kept.

Genes (55): FBXW7, PBX1, NCOR1, NONO, DCTN1, ARID2, CIC, KMT2C, MTOR, SYK, AKAP9, EP300, CDKN2A, CIITA, SLC34A2, TET1, POLE, BRIP1, PRDM1, PTPN13, ZNF331, NTRK1, AFF4, UBR5, BCL9, TET2, CNTRL, KDR, RET, RAC1, SPEN, GNAS, PDGFRB, MAP2K1, PTPRB, BRD4, CARD11, TSC2, IKZF1, PTPRC, CBLB, CACNA1D, CUX1, EGFR, BCOR, KDM5A, WRN, HIP1, SRGAP3, PRDM16, STAG2, FGFR2, FCRL4, RAF1, ATR
Column: Data_Sheet_1.docx-3-FGFR1
Caption: Clinical, pathologic, and follow-up data were retrieved from the TCGA (**Supplemental Material**)  Click here for additional data file

Genes (22): PDGFRB, SPEN, EGFR, KDM5A, FCRL4, STAG2, CNTRL, AFF3, AFF4, FGFR1, CIITA, PTPRC, PRDM16, RAC1, NTRK1, CUX1, KMT2C, AKAP9, GNAS, MAP2K1, TSC2, CARD11
Column: fonc-08-00584.nxml--Unnamed_0
Caption: To validate our findings related to the **2**  Frequency of nonsynonymous somatic mutations in the validation (non-TCGA) cohort for the 22 genes that were considered promising for prognostic significance in melanoma from the TCGA cohort analysisRAC1AFF3PTPRCFCRL4NTRK1CARD11CIITAMAP2K1SPENEGFRFGFR1CUX1AFF4TSC2CNTRLAKAP9GNASKMT2CPRDM16KDM5APDGFRBSTAG2UV+/mut+UV–/mut+UV+/mut–UV–/mut–

Paper: PMC6329304
